Paper: PMC7325073
Gene lists read by software from the paper's tables and supplementary files (Rummagene). Names were converted to human gene symbols, whatever the organism studied; row order is not kept.

Column: 12957_2020_Article_1921.nxml--TF
Caption: The 1**2**  Details of the seven immune genes used to build the risk score modelSLC10A2CXCL3IGHV5-51INHBASTC1UCNOXTR
Genes (17): STC1, MYBL2, INHBA, TFAP2A, CCL19, NOX4, VIP, FOSL1, E2F1, LEF1, MYH11, OXTR, HOXC11, KLF4, SPIB, CXCL3, SALL4

Column: 12957_2020_Article_1921.nxml--Id
Caption: The 1**2**  Details of the seven immune genes used to build the risk score modelSLC10A2CXCL3IGHV5-51INHBASTC1UCNOXTR
Genes (6): INHBA, UCN, SLC10A2, OXTR, CXCL3, STC1
